Gene lists read by software from the paper's tables and supplementary files (Rummagene). Names were converted to human gene symbols, whatever the organism studied; row order is not kept.

Genes (760): COPRS, EIF4G2, HNRNPUL1, IARS1, RAB1B, SUGT1, EIF2A, RHOA, RBBP4, RAB6A, RPL7, RBM14, PPP1CC, XPO1, AP1M1, HNRNPF, IDH2, PLA2G4A, MCCC1, HNRNPH1, SH3GL1, PSMD1, PPP1R13L, RPL35, ANLN, ASPH, RPS7, EIF3D, KPNB1, TLN2, PSMC4, YIF1B, SUPT16H, SND1, RPL14, IGF2R, HNRNPH3, RAB14, SFPQ, PDZD8, MBOAT7, PHB2, ILF3, TUBB6, EIF4A1, RPLP1, VAPB, RPS12, ANKRD17, RPS6, CKAP4, ZC3H11A, PGD, SIN3A, SELENOI, TRIOBP, H1-2, NCOR1, HK1, NPM3, RPL28, PRKDC, XRCC6, NUMB, TARDBP, SYNCRIP, ACTN1, AP3D1, ARF6, TWF2, KIF23, KHSRP, RPS24, ZBTB33, SSR4, EIF3L, DAB2IP, TASOR, RAB3GAP1, GAPVD1, PPP1R37, ATXN2L, PPP4R3A, MAP7D3, RHEB, MAGED1, SUGP2, NAP1L4, TRAP1, WDR44, YEATS2, MCM4, SLC25A5, DYNLT1, PTK2, GBF1, ECD, COPB1, YWHAB, CAD, ILK, HSPA5, RPL21, SSBP1, SMARCA5, DVL2, STMN2, DPYSL3, BAZ1B, WDR82, CSTPP1, NACC1, NUP133, SRRM1, CHAMP1, CCT3, VASP, MYL12A, KIF13A, DCP1A, PSMD4, FGD4, TACC1, SERPINH1, SNX9, RAC2, RPL18A, ATP2B3, ERCC6L, AP3S1, LEPROT, RPN1, SAFB2, RAB3GAP2, BIN1, RPS2, HSPD1, RPS15A, HSPA9, SYNE1, SRPRB, GART, SMC2, EIF5, DYNC1H1, CIP2A, PAK2, MRPL12, RAB35, SFXN1, ADD3, EIF3F, PFKL, OCIAD1, ANKS1B, MTA1, PSMD3, SUMO2, DDX39B, TBPL1, TUBB2B, ELOVL5, SNRPD3, CAMSAP1, DHFR2, ARPIN, PALLD, LPXN, ARFGEF3, RPL29, DLG1, TJP2, AGFG1, CIAPIN1, RPL36, H1-5, NDUFA9, SLC25A6, RRM2, RBM17, MAP4K5, SF3B3, LPP, DLGAP5, TUBB8, HSP90AB1, PEX14, INF2, FAM91A1, GAPDH, ATXN2, HACD3, AKAP11, ZNF318, YTHDF3, LIMD1, RAB3B, RAB8A, KIAA1217, EIF3C, TSPO, SNRPB2, EIF2S3, PTPN11, DNAJB1, COPB2, PSME3, GFPT1, RPS26, CCT2, PRPF8, ARHGAP21, DENND4C, RBM39, NAV1, ZCCHC8, HYOU1, MYH14, DDX3X, SPCS3, XRN2, TCOF1, SEC23IP, AP2B1, EIF4E2, DYNLL1, CABLES1, PABPC4, ACTG1, PSMD12, ARL6IP4, RPL13A, SEC13, RPS9, TEX2, BAG2, ZNF638, PFKP, STMN1, RPAP3, AP3B1, SH3BP4, CPT1A, PTPN23, VDAC1, UGDH, ARCN1, TMF1, NUP98, TOMM22, TMEM87A, PICALM, IPO7, FIP1L1, RPP30, TAF15, USP7, MOB4, KDELR2, SSRP1, CHMP2B, GOLGA5, TRIO, RAB10, PNN, AHSA1, EIF4G3, RPL27, UBE2M, ACTB, U2SURP, TBL2, WDR45, NCAPH, CDV3, DCTN1, STX5, ENO1, CYFIP2, EHBP1, SMC4, MEF2A, RPL4, SART1, NNT, GABPA, COPE, TAGLN, LARS1, YWHAZ, TUBB, USP10, HNRNPM, ELOVL1, KIFBP, BRAP, ATP6V1B2, RAB32, ARF4, VAMP3, DNAJA2, RPS27A, SNRPF, DYNC1LI2, GNAI3, SSB, DLG5, FHOD1, MCM6, PSMC6, DNAJC13, MMP14, CCAR2, RNPS1, ATP6V1A, INPPL1, PRDX6, SSR3, WARS1, DHX15, STT3A, CNN3, STAT2, CNN2, LDHA, S100A11, TXNL1, EDC4, MCM7, NME2, PLEKHA1, HSPB1, ZRANB2, ELP6, GOLGA2, NCAPG, C17orf75, HNRNPA1, SLC25A11, RPL11, EGFR, EEF1E1, ARFGAP1, UQCRC1, DSTN, RPL36A, ATP5F1C, STAU1, RIPK2, PRRC2A, FERMT2, INTS9, RRBP1, PLS3, DOCK7, FNDC3B, ATG2B, PLOD3, DBT, MYO1C, UBE2D2, FHL3, VCP, RAB5C, EIF3B, LUC7L2, GSDME, PYM1, WIPI1, PRPF3, RAB18, ARFGAP3, RPL37A, PSMC3, MEST, HNRNPD, RAB1A, RAB17, CD44, GOLGA3, VARS1, TMOD3, RPL9, PUF60, TPD52L2, APEX1, NR3C1, RABGAP1, SRSF2, RPS3, PLEC, NCKAP1, PARP4, RAB2A, NAA50, RPS8, RPA1, HSPA6, PDLIM7, CLTC, HNRNPA2B1, RPL6, TANC1, RPL10A, PFN1, TUBA1B, AHCTF1, RPL26, TUBAL3, PLEKHA5, STOML2, EEF1A1, PSMD14, SCFD1, ZNF148, CAMK2D, RPS11, PDCD6IP, RDX, EIF5A, OGA, NACA, LEMD3, ACTR1B, IGBP1, MTHFD1, CPEB2, ILF2, SUCLG1, ORC2, RPS4X, LPCAT2, EPS15, RPS23, LARP1B, KDM3B, ACOT9, HIGD1A, THOC2, IQGAP1, CTNND1, SLC33A1, NUCLEOLIN, MACF1, CANX, ZC3H14, UQCRC2, ZC3H4, LRPPRC, RPL3, PEX5, MVP, ELP4, EPB41L1, UBXN4, MAP7D1, RPS3A, DYNC1I2, ANKFY1, TAB2, FXR1, ZHX3, RPL31, ADRM1, RPL15, PAPSS2, EIF2S1, AAK1, SNRNP200, TM9SF3, CEP192, PCMT1, CAPZA2, NELFE, WAPL, ATP5F1A, PAPOLA, DDX17, RPL35A, CYFIP1, RAB11A, ARHGAP35, PPP1CA, AIMP2, ADAR, SURF4, PMS1, RAB21, EIF3I, KPNA4, KTN1, CCT4, DDX42, RAB34, ATP1A1, TRIM25, ALDH1A3, RGPD3, TUBB3, RPL24, MAPRE2, MAP1A, VDAC2, FHL2, MCM3, RETREG3, CFL1, C11orf58, VKORC1, TMEM165, PPFIBP1, DDX1, ACTN4, EHBP1L1, TBC1D2, PKM, TMEM263, ATP5MG, USP14, PSMC5, RPL23A, AHCYL1, HMGA1, ARPC1B, MATR3, KIF13B, CAMK2G, EIF3M, COPA, PML, PLAT, RTRAF, ACLY, RPRD2, RPL32, HNRNPA0, DDOST, MED1, RBM10, UFL1, SQSTM1, CHMP5, CIT, SQOR, REPS1, UTS2, CALR, HNRNPU, DERL1, PRDX3, LMNA, CCNT1, RAB13, UBE2N, RBM25, RPL37, ATP2A2, SEC23A, ANAPC1, DVL3, TMEM33, TUBA1C, CEP97, RAB7A, ARF1, LASP1, RPL10, ERLIN1, G3BP2, SWAP70, PCCA, BICD2, PPIB, HSPA1A, PSMD2, ACBD3, PRPF4, SCAMP3, SFXN3, EIF2AK2, GLS, CWC15, SEC11A, SNTB2, RPL5, EIF4E, LSG1, YAP1, AP2M1, TSLIG3A, PRDX2, RRAS2, PC, CTSB, ELOC, MLH1, TUBB4B, SF3A2, AP2S1, SEC22B, TUBA4A, PGAM5, MT-ATP6, PYGB, ASCC3, CDC42, SET, HBS1L, EXOC4, PHB1, PTPN1, SEC24B, SLC4A7, EVI5, DNAJB6, RLN3, RB1, CTBP2, RHOC, VPS35, TUBB4A, SPTBN1, HNRNPA3, FARSA, TALDO1, HSPA8, TECR, RPL12, HADHB, USP9X, PRDX1, MPRIP, ABCE1, RPL8, SF3B6, MCCC2, STAM, RPL27A, CSNK2B, ARHGAP29, PRXL2A, YWHAH, RACK1, YWHAQ, SAR1A, COBLL1, RAB27B, ETF1, GTF2A2, HSP90AA1, PCCB, SLC1A5, ABCF1, RTN4, IFIT1, PSMC2, GTF3C5, ANXA5, GOLGA4, SON, KNL1, DBN1, RPL7A, NUDC, SRSF11, RPL34, ATF6B, FN1, NAA10, DNAJC8, GLYR1, POU4F3, STK38, CSTF2, ESYT2, FEN1, FLII, PTBP1, NUDT5, TRIM23, RPL23, MRPL39, COLGALT1, YTHDF2, PPP1R10, CAV1, SF1, SYNM, U2AF1, RPS13, SRP14, ATL3, CAVIN1, ARPC3, ERC1, WDR11, RPL18, DCTN4, AP3M1, PSPC1, PTPN14, PABPC1, GLUD1, ARL6IP5, DDX6, PPA1, SIN3B, MSANTD2, RPS18, GNAI2, ATAD3A, HDAC2, ZMYND8, SRP72, FLOT1, EIF3G, NRBF2, HSD17B12, NDUFA10, MGST1, SMAP1, RPL19, SEC61A1, PRMT1, RPLP0, RPL30, CEP44, PEAK1, FAM120A, PHAX, RAN, STT3B, RPL17, KANK2, PRPF19, TUFM, CDKN2AIP, OLA1, CHERP, ACTR2, HDGFL2, SF3B1, ATP5MF, EIF2S2, ACACA, SF3A1, MRTFB, WIPI2, TBC1D5, DDX5, RTN3, DCTN3, SNCA, RPN2, RPS10, UBE2O, HNRNPUL2, SUMO1, SLC2A1, ALDH18A1
Column: 41467_2018_2919_MOESM4_ESM.xlsx-WDR11_BioID-Unnamed_1
Caption: Supplementary Data 1

Genes (462): RAB32, EPB41L2, ATG2B, RPL37A, CDC42, RPL35A, SNTB2, TJP2, ARFGAP2, UGDH, FLNB, ITPR3, MCU, CLTC, TARDBP, PRXL2A, PPL, RACK1, NUDC, TMF1, PFKL, ELOVL1, SH3D19, RAB35, RPL36AL, DDX39B, ACSL3, RPL29, GNAI3, MCM5, RIN1, GFPT1, RAB2A, RPL5, CCT3, HSPA8, ABRAXAS2, AHSA1, RPL23A, HNRNPH2, THOC2, CCT6A, ATP5F1A, RUVBL1, SURF4, ARL6IP5, NCAPG, SSRP1, HSPD1, TBC1D23, EPB41L1, FAM91A1, TUBB6, RPL18A, RPS14, HSD17B11, MAPRE2, SMC2, SEC23A, DRG1, VAMP3, NT5DC2, FARSB, JUP, RAB5B, RPS5, RAB3B, DYNLL1, RPS16, RPL13, CFL1, VKORC1, ATL3, CAPZA2, SMC4, LBR, TAB2, IPO9, RPL30, RPL15, EIF3C, NCLN, LARS1, CAD, RPS24, EIF2S3, PIGK, ACTG1, ESYT2, RETREG3, APEX1, CBR1, MAP7D3, HSPB1, PC, HSD17B12, SEC23IP, ZC3HAV1, ARCN1, RPS11, SLC3A2, MT-CO3, NUP93, RAB27B, FHL2, PSMD14, ABCE1, NAV1, CD151, DAB2, PRKDC, MGST1, UQCRC1, ITGA3, ENO1, TMEM263, CANX, RPS3, SCAMP3, PLA2G4A, TSFM, RPLP2, ARF5, KIF11, EEF1A1, TOMM22, PLAT, SEC24A, PDE6H, DNAJC10, WDR11, G3BP2, PAPSS2, LASP1, HNRNPD, MRPS2, MVP, IPO7, H1-4, MYH14, EIF3L, VARS1, SLC25A6, SFXN3, CAND1, KIAA1143, VDAC3, NUP155, CALM2, ANXA2, KANK2, PYGB, RPN2, ALDH1A3, RPS8, RAB5C, IGF2BP3, RPL12, SLC25A3, RPL3, AP2A1, CCDC88A, RPL7, GART, PCCA, CD44, ATP5MG, GBF1, PACS1, C17orf75, RAB13, UQCRC2, AAK1, ATP1A1, UBE2D2, ECI2, RAC1, TUBA1A, RPL10, YTHDF3, RPL27, SLC25A5, HACD3, HNRNPUL1, SEC61A1, SLC16A3, RPS6, EIF2S2, BLTP2, KPNA6, ARPIN, RRAS, RPL19, RAB10, PCBP2, FERMT2, RPL34, SND1, HNRNPU, EIF3D, IGF2R, RPS15A, EPB41, RPL26, HNRNPA0, HNRNPH1, TUBB3, ACOT9, PSMC3, PTBP1, RPLP0, SERPINH1, SNX9, SSR4, HSPA9, RPL14, DLG5, ADD3, PSMD3, OLA1, SRP9, WIPI2, PPA1, TIPRL, HNRNPA2B1, PHB2, ALDH18A1, TBC1D15, SLC7A5, OSTC, RPL23, AFG2A, EDC4, STRAP, SRSF3, RBM39, RPL22, RPS26, RAB1B, MYO1C, MAP4K4, COPG1, AHCYL1, LMNA, DVL2, RPL28, ANXA5, SLC35E1, RPL21, SRPRA, EIF2S1, GOLGA4, CHORDC1, SPTBN1, DYNC1H1, RHOG, UNC45A, ADRM1, GRWD1, MBOAT7, KIF13A, DCTN2, RPL17, PRPF8, SLC25A13, LPCAT2, RPS2, RPL18, RAB14, CYFIP1, ACACA, RPL32, ACTB, RAB7A, XRN1, TUBB4B, DNAJA1, ERLIN1, TUBA1B, PRKCA, IQGAP1, RPS4X, SLC1A5, RPL11, EIF3F, ADD1, GAPVD1, INPPL1, PKM, RABGAP1, MCM7, ATP2B4, COPA, RPS23, NUP88, RPL36, AP3B1, RBM14, RPL36A, RPS20, RHEB, CPT1A, TRIOBP, EPHA2, RPL9, RPL13A, MTHFD1, RPS12, GAPDH, STT3A, TUFM, GRID2, HSPA5, ARF6, CPEB4, ACTR1B, TUBA1C, TUBA4A, SVIL, OXSR1, ANAPC4, MRTFB, PARP4, ABI1, VDAC1, FRYL, FAF2, DSG2, RPL27A, RAB8A, HSP90AA1, SEC24C, ARFGAP3, DDX3X, SUPT16H, RPL4, SBDS, NUDT5, ECPAS, RPS9, DDX5, RPL7A, SEC22B, RAB5A, ACOT7, RPS13, ARL1, MYO1E, ATP2A2, COPB1, ARF1, TUBB2A, RPN1, TOMM40, SEC23B, RUVBL2, CTNND1, TCP1, SLC2A1, DHPS, TRIM25, PCCB, NQO1, SPCS3, DIS3, DSTN, DERL1, MCM4, HSP90AB1, HYOU1, RAB6A, ARF4, MCCC1, RANGAP1, FLII, RHOC, EMD, VPS35, HSPA6, EIF4B, RAB1A, LRPPRC, FAM120A, NAMPT, DYNLT1, EGFR, CAVIN1, RPS27, TMEM33, SFXN1, ACTR1A, MAP4K5, ELAVL1, ZNF484, CNDP2, VDAC2, ABCF2, SQOR, SCCPDH, RPS28, SRP72, HSPA1A, RPL6, GAP43, PDCD6IP, RPL24, SNX17, PSMD12, PFKP, SLC35B2, EIF2AK2, PDLIM7, RPL31, STT3B, YIPF5, GMPS, GNAI2, CCT5, XRN2, IFIT5, ETF1, ARPC4, DHCR24, KPNB1, TMEM165, DBT, PLEC, KIFBP, PSMD1, MCCC2, TUBB, TRIP13, ELP5, XRCC5, CAV1, ITGB1, YWHAQ, ATP5F1C, RPS7, SLAIN2, GLS, RPL8, PHB1, P3H1, DDOST, NCAPH, CTBP2, ACTC1, H1-2, DDX17, DNMBP, PLOD2, VASP, FLOT1, RPS3A, RAN, EIF4A1, TRAP1, SUCLG1, EEF2, TNPO3, RPL10A
Column: 41467_2018_2919_MOESM4_ESM.xlsx-FAM91A1_BioID-Gene_names
Caption: Supplementary Data 1

Genes (144): HDLBP, ZC3HAV1, RAB2A, EIF4A1, CAPZB, COPB1, RPL14, MKI67, IFIT5, HNRNPK, RUVBL1, DDX5, YBX1, RPL12, PABPC1, RPL7A, EPRS1, RAB5C, LRRFIP1, ATP5F1C, NUDC, MRTFB, RPL18A, SERBP1, RAPH1, H1-2, RPS6, RPL21, ACACA, CNN2, RPLP0, FAM91A1, RACK1, MRE11, EIF3A, CAST, TUFM, PDE6H, XRN1, MYOF, RBM14, RPL13A, PYGB, PCCB, CPSF6, ACTR1A, C17orf75, SH3KBP1, RAB1B, RPL18, IGF2R, NUP153, RPS24, LUZP1, RPL9, CNOT12, EFHD2, RPS23, PNN, TUBA1C, EPB41L3, CAP1, SSR4, SIN3B, EPHA2, TGM2, STAT3, RPLP2, ARCN1, SLC2A1, ESYT1, TMPO, GAPDH, KIF5B, MCCC1, CCT7, WDR11, EZR, RPL28, RAN, MCCC2, RPS8, DDX3X, ACTN4, PCCA, RRBP1, PC, SF3B3, TOX4, RPL5, PARP4, AAK1, SF3B1, TNS3, RUVBL2, PGRMC2, UTRN, SERPINH1, TUBA1A, PRDX1, ARHGAP29, RPS4X, ELP4, RPL32, GEMIN5, UQCRC2, TUBB3, PCM1, SLC25A6, SURF4, HNRNPH1, PGAM5, VDAC2, RPL22, JMJD1C, NAP1L1, PXN, HSPB1, CKAP5, STRAP, RPL4, RPS11, SRP68, RPL11, U2SURP, NIBAN2, NUP214, SLK, DNMBP, ALDH18A1, KEAP1, PRKDC, RPL30, ARF1, DLG5, CLTC, RPS14, RPL7, CKAP4, RPS7, CCT4, RANGAP1, CAPZA1, RPS3A
Column: 41467_2018_2919_MOESM4_ESM.xlsx-C17orf75_BioID-Gene_names
Caption: Supplementary Data 1

Paper: PMC5807400
